Paper: PMC10668096
Gene lists read by software from the paper's tables and supplementary files (Rummagene). Names were converted to human gene symbols, whatever the organism studied; row order is not kept.

Column: main.nxml--Gene; mmc1.docx-2-Unnamed_0
Caption: RNU6–1154 P (8143108). MIR194–2 (7949275). The genes and their respective values, are presented in **Table 1**  Genes ranked by absolute value of their Standardized coefficientsVEPH1KREMEN2RNU6–576 PRABGGTARNU6–347 PFGD2GDPD5AURKBFAM215ACARD16FBXO17RNA5SP273chr6:69375060–69375137NFAM1PROCA1RNU6–1249 PRNU6–1270 Pchr7:57236783–57236849ASIC3PRSS22FNDC8MGC34800HIST1H4ARNU6–1154 PMIR194–2
Genes (14): ASIC3, AURKB, CARD16, FBXO17, FGD2, FNDC8, GDPD5, H4C1, KREMEN2, NFAM1, PROCA1, PRSS22, RABGGTA, VEPH1

Column: mmc1.docx-0-Gene
Caption: Supplementary material
Genes (8): AURKB, CARD16, FBXO17, FGD2, GDPD5, KREMEN2, RABGGTA, VEPH1
